Source: Rummagene, which extracts columns of genes from supplementary tables. Genes are given as human symbols even where the study used another organism, and not in the table's order.

Genes (34): ATG5 BAX CALR CASP1 CASP8 CD4 CD8A CD8B CXCR3 EIF2AK3 ENTPD1 FOXP3 HMGB1 HSP90AA1 IFNA1 IFNB1 IFNG IFNGR1 IL10 IL17A IL17RA IL1B IL1R1 IL6 LY96 MYD88 NLRP3 NT5E P2RX7 PDIA3 PIK3CA PRF1 TLR4 TNF
Column: 12935_2025_3670_MOESM1_ESM.docx-0-Gene

Genes (8): CALR CASP1 CD4 EIF2AK3 IFNGR1 IL10 LY96 PIK3CA
Column: 12935_2025_3670_MOESM1_ESM.docx-1-Gene

Genes (5): CALR CASP1 IFNGR1 IL10 PIK3CA
Column: 12935_2025_3670_MOESM1_ESM.docx-2-Gene

Paper: PMC11837611
